Paper: PMC9769576
Source: Rummagene, which extracts columns of genes from supplementary tables. Genes are given as human symbols even where the study used another organism, and not in the table's order.

Column: Table_2.xlsx-Sheet1-Table_S2_Genes_within_all_modules_that_were_significantly_associated_with_clinical_information
Caption: Genes across all modules that were significantly associated with clinical variables  Click here for additional data file
Genes (207): AAMDC ABCA6 ACOX2 ACSL1 ADH5 ADM AGTR1 AHCY AKAP12 ALDH1A1 ANGPTL4 ANKRD36 ANPEP ANXA9 APOB APOM ARID5B ATF4 ATF5 BACH1 BAG3 BAMBI BEX3 BHLHE41 BIRC5 C1QTNF2 CCDC146 CCL2 CCL20 CCN1 CD9 CDK4 CDKN1A CEBPB CHPT1 CKB CLU COL9A3 COMMD4 COX4I2 CRYAB CST3 CTSF CTSO CYBRD1 CYP1B1 DDX5 DHCR7 DKK3 DLC1 DNAJA1 DNAJB1 DNAJB11 DUSP4 ECH1 ELL2 ENG ENO1 EPAS1 EPHX1 ERBB3 ERRFI1 F2R FADS1 FAH FAM13C FAT1 FERMT2 FHL1 FKBP11 FXYD1 GADD45A GATM GEM GLRX GLRX5 GNAI1 GPBP1 GPS1 GSTP1 GUCY1A1 H3-3B HAND2 HCFC1R1 HERPUD1 HES4 HILPDA HM13 HSPA6 HSPA8 ID1 ID3 ID4 IFNAR2 IGFBP3 IL10RA IL1RAP IL20RA INHBA IRF1 ISG20 ISYNA1 JUN KLF13 KLF9 LARP6 LMNA MAFG MAPK6 MCAM MFAP4 MPST MRPL12 MRPL43 MSRB1 MT2A MYLK NBL1 NDN NDRG2 NFIA NFIX NFKBIA NGFR NME1 NNMT NR4A1 NTM OAZ2 OLFML1 OLFML3 OPN3 P2RX1 P4HB PDGFRA PDGFRB PDLIM7 PEBP1 PLA2G5 PLAU PLIN2 PLXDC2 PMP22 POLR2H PPIB PPP1R15A PPP1R3C PROS1 PROX1 PRSS23 PTEN PTGDS PTPN1 QPRT RAB13 RAB30 RALGPS2 RBPMS RCAN2 RENBP RGS1 RRAGD RUNX1T1 S100A11 SAT1 SAT2 SCN7A SCP2 SDF2L1 SEC61G SELENBP1 SEMA5A SERPINE1 SH3D19 SLC1A7 SMIM10 SPARC SPHK1 SPTBN1 SRPRB STMN1 STOM TCEA3 TGFB3 THBS1 THBS2 TIMP2 TMCC1 TNFRSF1A TNS1 TOP1 TOP2A TRIB1 TSC22D3 TSLP TST TYMS UACA UBB UBC UGDH VCAM1 VEGFA WDR74 WEE1 ZFAND2A ZFHX3

Column: Table_6.xlsx-Sheet1-Table_S6_The_14_genes_used_to_construct_the_linear_model_and_their_respective_regression_coefficients
Caption: The 14 genes used to construct the LASSO-Cox regression model and their respective regression coefficients  Click here for additional data file
Genes (15): BAMBI ENO1 HILPDA HSPA8 ID1 MAFG P2RX1 RAB13 RCAN2 SLC1A7 SRPRB STMN1 UBB UGDH WEE1

Column: Table_1.xlsx-Sheet1-Table_S1_Circadian_rhythm_disruption_related_gene_list_collected_from_the_CircaDB_database
Caption: Circadian rhythm disruption (CRD)-related gene list collected from the CircaDB database  Click here for additional data file
Genes (1964): AAMDC AANAT ABCA1 ABCA10 ABCA6 ABCA8 ABCB1 ABCB11 ABCG1 ABCG2 ABCG5 ABCG8 ABHD16B ABHD17B ABL1 ABLIM1 ACACB ACAD9 ACBD4 ACKR3 ACOX2 ACSF2 ACSL1 ACTN2 ACVR1 ACVR2A ADA ADAMTS1 ADAMTS13 ADAMTS4 ADAMTS9 ADAMTSL3 ADAP2 ADCY1 ADD1 ADGRA3 ADGRB3 ADGRE2 ADGRF5 ADH5 ADIPOQ ADM ADNP2 ADORA1 ADORA2A ADSS1 AEBP2 AFAP1 AFDN AFF1 AFF3 AFF4 AFMID AGAP5 AGO1 AGO2 AGRP AGTR1 AGTR2 AHCY AHNAK AHR AIG1 AKAP1 AKAP12 AKAP7 AKAP9 AKR7A2 AKT1S1 ALDH1A1 ALDH1A2 ALDH2 ALDH5A1 ALDH7A1 ALG3 ALOX5 ALS2CL AMOT AMT AMY2B ANG ANGPTL4 ANKAR ANKLE2 ANKMY2 ANKRA2 ANKRD12 ANKRD13C ANKRD16 ANKRD23 ANKRD36 ANKRD36C ANKRD39 ANKRD44 ANKRD46 ANKRD6 ANKS1A ANPEP ANXA9 AP1AR AP1M1 AP2S1 AP4S1 APH1B APOB APOBEC3F APOM AQP7 AQP9 AR ARGLU1 ARHGAP12 ARHGAP15 ARHGAP21 ARHGAP26 ARHGAP28 ARHGAP29 ARHGAP33 ARHGAP42 ARHGAP6 ARHGAP8 ARHGEF26 ARHGEF28 ARID2 ARID3B ARID4A ARID4B ARID5A ARID5B ARL10 ARL5B ARMC2 ARMCX1 ARMCX4 ARMCX6 ARNT ARNT2 ARRDC3 ARVCF AS3MT ASB10 ASB16 ASIC1 ASPA ATF2 ATF3 ATF4 ATF5 ATG14 ATG2B ATOH7 ATOSA ATP1B3 ATP5IF1 ATP6V0E2 ATP6V1H ATP8A1 ATR ATXN7 AURKC AVP AZIN1 B3GALNT1 B4GALT5 BACH1 BAG3 BAMBI BANF1 BASP1 BAZ2B BBS1 BBS2 BBS4 BBS9 BCAS3 BCAT1 BCL3 BDH2 BEND5 BEX3 BEX4 BHLHE40 BHLHE41 BICRAL BIRC5 BLTP1 BLVRA BMAL1 BMAL2 BMF BMP4 BMP5 BNIP2 BNIP3L BOD1L1 BPGM BPHL BPTF BRAF BRD4 BRF1 BRWD1 BST1 BTBD8 BTBD9 BTG1 BTG3 BTRC BYSL C1QTNF2 C1QTNF7 C2CD5 C3AR1 C5AR1 CA14 CAB39L CABLES1 CACNA2D2 CACNA2D3 CADM2 CADPS CAPRIN2 CAPS2 CARF CARM1 CARTPT CASP9 CAVIN3 CBLC CBX3 CBX7 CBY1 CCAR2 CCBE1 CCDC102A CCDC106 CCDC125 CCDC146 CCDC152 CCDC180 CCDC183 CCDC191 CCDC28A CCDC28B CCDC6 CCL2 CCL20 CCL5 CCN1 CCNG2 CCNH CCNL1 CCNT2 CCR1 CCT3 CD14 CD1D CD34 CD40 CD40LG CD46 CD47 CD58 CD63 CD9 CD93 CDA CDAN1 CDC14B CDC16 CDC42SE1 CDIP1 CDK2 CDK4 CDKN1A CDKN1B CDKN1C CDNF CDPF1 CDR2 CDRT4 CDS2 CEBPB CEBPD CELF2 CEMIP2 CENPC CEP112 CEP120 CEP295 CEP350 CEP44 CEP68 CEP83 CEP95 CETN3 CFAP70 CFAP91 CFL1 CHAC2 CHADL CHD1 CHD2 CHD6 CHD7 CHD9 CHDH CHEK1 CHERP CHI3L1 CHIC1 CHIC2 CHKA CHMP1B CHN1 CHPT1 CHRM1 CHRNB2 CHST10 CHST12 CHSY1 CIAO1 CIART CILK1 CIMAP3 CIPC CKAP4 CKB CLASP2 CLCF1 CLDN4 CLDN5 CLK4 CLN8 CLOCK CLPX CLU CLYBL CMBL CMTR1 CNKSR3 CNNM3 CNNM4 CNOT2 CNOT6L CNOT9 CNTFR CNTLN CNTROB COA5 COG1 COG5 COL11A2 COL13A1 COL21A1 COL24A1 COL28A1 COL4A3 COL4A5 COL7A1 COL9A3 COLGALT2 COMMD4 COQ3 COQ4 COQ7 CORO1C COX4I2 COX6A2 CPEB3 CPED1 CPT1A CRACR2B CREB1 CREB5 CREBBP CREBRF CREBZF CREM CRH CRTC1 CRTC2 CRTC3 CRX CRY1 CRY2 CRYAB CRYL1 CRYM CRYZL1 CSF2RA CSF2RB CSF3R CSGALNACT1 CSNK1D CSNK1E CSRNP1 CST3 CTDSPL2 CTF1 CTNNBIP1 CTPS1 CTPS2 CTSB CTSF CTSL CTSO CUL1 CUL4A CX3CL1 CXCL1 CXCL8 CXCR1 CYB5D2 CYBRD1 CYP1A1 CYP1B1 CYP27A1 CYP2U1 CYP4X1 CYP7A1 CYRIA CYS1 CYSLTR2 DAPK2 DAZAP2 DBP DCAF16 DCAF8 DCAKD DCBLD1 DCUN1D2 DCUN1D3 DDC DDHD2 DDR2 DDX21 DDX46 DDX5 DENND10 DENND6A DEPTOR DGCR6L DGKD DHCR7 DHRS12 DHRS3 DHX9 DIAPH2 DIXDC1 DKK3 DLC1 DMAP1 DMKN DNAJA1 DNAJA4 DNAJB1 DNAJB11 DNAJB14 DNAJC19 DNALI1 DNMBP DNTTIP2 DOK6 DOP1A DOT1L DPH1 DPH6 DPY19L4 DRD1 DRD2 DRD3 DRD4 DSC1 DSE DST DSTYK DTWD2 DTX3 DUSP1 DUSP10 DUSP19 DUSP2 DUSP28 DUSP4 DVL2 DYNC2LI1 DYRK1A DYRK3 DZIP3 EBF2 EBLN2 ECH1 ECHDC2 EDA EEF1AKMT1 EEF2K EFCAB7 EFCC1 EGFR EGR1 EGR3 EID2B EID3 EIF2AK3 EIF4A1 EIF4B EIF4G2 EIF5A ELF2 ELF4 ELL ELL2 ELOVL3 ELOVL5 ELP2 EMD EMILIN3 EML4 ENAH ENG ENO1 EOGT EP300 EPAS1 EPB41L1 EPHA2 EPHA4 EPHA7 EPHX1 EPHX2 EPS15 ERBB2 ERBB3 ERBB4 ERC2 ERCC1 ERCC3 ERF ERMAP ERMARD ERRFI1 ESYT2 ETFBKMT ETS2 ETV1 ETV6 EVC EXD3 EXTL2 EZH2 F10 F2R F2RL2 F2RL3 F7 FADS1 FAH FAHD2A FAM117A FAM117B FAM131A FAM133B FAM13A FAM13C FAM149A FAM181B FAM185A FAM217B FAM219B FAM227B FAM228B FAM76A FAM78A FAM8A1 FANCL FARP2 FAS FAT1 FAXDC2 FBP1 FBXL17 FBXL2 FBXL22 FBXL3 FBXO21 FBXO3 FBXO33 FBXO40 FBXW11 FBXW4 FCGR2A FERMT2 FEZ1 FGD4 FGF12 FGF19 FGFR1 FGFR4 FHIT FHL1 FIGN FJX1 FKBP11 FLRT2 FMO4 FMR1 FN3K FNBP4 FNIP2 FOSL1 FOSL2 FOXJ2 FOXJ3 FOXK1 FOXK2 FOXN3 FOXO3 FOXP1 FOXRED2 FPR1 FREM1 FRS3 FRYL FSD2 FUNDC1 FXR1 FXYD1 FZD1 G0S2 G6PD GAB1 GAB2 GABARAPL2 GABPB1 GABPB2 GADD45A GADD45B GALC GALM GALNT11 GALT GANC GAPDH GARIN5A GARNL3 GAS2 GATAD2B GATM GCC2 GCLC GCLM GEM GEMIN8 GET1 GFOD1 GFPT1 GFPT2 GFRA1 GFRA3 GGCT GGTA1 GHR GHRH GHRL GIMAP5 GLI3 GLO1 GLOD4 GLRX GLRX5 GLT8D2 GLUL GM2A GNA11 GNA15 GNAI1 GNAO1 GNAQ GNL2 GOLGA8B GOLGB1 GPATCH1 GPBP1 GPCPD1 GPR3 GPR4 GPRASP1 GPRASP2 GPRASP3 GPRC5A GPRC5B GPS1 GPSM1 GRB7 GRHL1 GRIA1 GRIK2 GSAP GSK3B GSTA4 GSTK1 GSTM2 GSTM3 GSTM4 GSTM5 GSTP1 GTF2H5 GTF2IRD2 GTF2IRD2B GTF3C5 GUCY1A1 H2AC8 H2AZ2 H2BC15 H3-3B HAND2 HAPLN3 HAS1 HBEGF HBP1 HCFC1R1 HCK HCRTR1 HCRTR2 HDAC1 HDAC2 HDAC3 HDAC5 HDGFL2 HEATR5B HEBP1 HECTD4 HELZ2 HEMK2 HERC5 HERPUD1 HES4 HFE HGS HGSNAT HIBADH HIF1A HILPDA HIRIP3 HIVEP2 HLA-DMA HLF HLTF HM13 HMGA1 HMGCL HMGN3 HMGN5 HMOX1 HNF1B HNMT HNRNPA0 HNRNPAB HNRNPD HNRNPDL HNRNPU HOMER1 HORMAD2 HPSE HS3ST1 HS3ST2 HSPA6 HSPA8 HTR7 HYCC2 HYKK HYLS1 ICA1L ICAM1 ICAM5 ICOS ICOSLG ID2 ID3 ID4 IDI1 IDNK IER2 IER3 IER5 IFNAR1 IFNAR2 IFNGR1 IFNGR2 IFNLR1 IFRD1 IFT38 IFT70A IFT74 IFT81 IGF1R IGFBP3 IGIP IGSF11 IGSF8 IL10RA IL10RB IL11RA IL12RB2 IL15RA IL18RAP IL1B IL1RAP IL20RA IL20RB IL21R IL22RA1 IL27RA IL2RA IL2RB IL2RG IL33R IL36R IL3RA IL4R IL5RA IL6 IL6R IL6ST IL7R IL9R ILF3 IMMP1L INHBA INO80C INO80D INO80E INPP5J INPPL1 INSC INSIG1 INSR INTS6L INTU IPMK IQSEC2 IRAK1 IRAK1BP1 IRAK3 IRF1 ISG20 ISOC1 ISYNA1 ITFG2 ITGA5 ITGA8 ITPKC ITPR1 ITPRIP IVD IWS1 JAK1 JAK2 JAK3 JAM2 JMJD1C JMY JUN JUND KANSL1L KAT6B KAZALD1 KBTBD6 KBTBD7 KCND2 KCNH7 KCNJ15 KCNJ3 KCNK17 KCNMA1 KDM3A KDM3B KDM5A KDM5B KDM6B KIAA1217 KIAA1328 KIAA1614 KIF13A KIF13B KIF22 KIT KIZ KLF10 KLF13 KLF15 KLF4 KLF6 KLF9 KLHDC1 KLHDC2 KLHDC3 KLHDC9 KLHL20 KLHL21 KLHL22 KLHL27 KLHL30 KLHL38 KLHL40 KLKB1 KMT2A KMT2E KPNA5 L3MBTL4 LARP4B LARP6 LATS2 LCOR LDAF1 LDB1 LDB3 LDLR LDLRAD2 LEFTY2 LEMD3 LEP LFNG LGALS3 LGR4 LIF LIFR LIG4 LIMCH1 LIN9 LMNA LMNB1 LMNB2 LMO3 LMO7 LONRF1 LONRF3 LRCH1 LRCH2 LRRC17 LRRC20 LRRC27 LRRC31 LRRC37B LRRC39 LRRC75B LRRCC1 LRRFIP2 LRRN3 LSAMP LSMEM2 LTBP3 LYPLAL1 LYRM9 MAFF MAFG MAFK MAGED1 MAGED2 MAGEL2 MAGI2 MAGI3 MAL MALT1 MAMDC2 MAML3 MAMLD1 MAMSTR MAP2K3 MAP3K13 MAP3K14 MAP4K4 MAP6 MAP7D1 MAPK1 MAPK10 MAPK11 MAPK12 MAPK13 MAPK14 MAPK15 MAPK3 MAPK4 MAPK6 MAPK7 MAPK8 MAPK9 MAPKAP1 MAPRE1 MARCKSL1 MARCO MARF1 MARK3 MARVELD1 MAST4 MAT2B MATN2 MAU2 MB21D2 MBIP MBOAT1 MBTD1 MC3R MCAM MDM2 MDP1 MECP2 MED1 MED13 MED13L MED15 MED26 MEDAG MEF2C MEF2D MEIS2 MET METTL1 METTL17 METTL25 METTL27 METTL3 MFAP4 MFSD11 MGMT MICAL3 MICU3 MIDEAS MIDN MIGA1 MINDY1 MITF MKNK2 MKRN1 MLC1 MLKL MLST8 MMP19 MOB1B MOB3B MOCS2 MORC3 MPHOSPH10 MPL MPP1 MPST MROH7 MRPL12 MRPL17 MRPL43 MSRB1 MT2A MTA1 MTA3 MTF2 MTFP1 MTNR1A MTNR1B MTOR MTR MTTP MTUS2 MVB12B MX2 MXI1 MYBBP1A MYC MYF6 MYL6B MYLK MYOZ3 N4BP2 N4BP2L2 NAA25 NAALAD2 NAGLU NAMPT NANS NAP1L4 NAP1L5 NAV3 NBL1 NCAPH2 NCF2 NCKAP1 NCOA1 NCOA2 NCOA4 NCOA6 NCOR1 NDEL1 NDFIP1 NDN NDRG2 NDRG3 NDUFB4 NDUFS7 NECAP1 NEK10 NEK11 NEK3 NEMP2 NET1 NFATC1 NFE2L2 NFIA NFIB NFIL3 NFIX NFKBIA NFYC NGFR NINL NKRF NKX2-1 NKX3-1 NLGN1 NLGN3 NLRC3 NME1 NME1-NME2 NME3 NME5 NMNAT3 NMRAL1 NMS NNMT NOCT NOD2 NOM1 NONO NOP16 NOP2 NOP53 NOP58 NOS2 NPAS2 NPC1 NPHP1 NPM3 NPNT NPRL2 NPS NPY2R NR1D1 NR1D2 NR1H3 NR2C1 NR2F6 NR3C1 NR3C2 NR4A1 NR4A3 NRBP2 NREP NRF1 NRG1 NRIP1 NRXN1 NRXN3 NSMCE4A NSUN2 NSUN6 NT5DC3 NTM NTNG1 NTRK1 NTRK3 NUDT12 NUDT6 NUDT7 NUFIP1 NUMA1 NUP153 NXF3 NXPH3 NXT1 OAZ2 OBSL1 OGDHL OGT OLFML1 OLFML3 OLR1 OPHN1 OPN3 OPN4 OPRL1 ORMDL3 OSBPL6 OSBPL9 OSCP1 OSGEPL1 OSMR OTOGL OTULIN OXR1 P2RX1 P2RY2 P4HB PAAF1 PABIR3 PAK6 PANK1 PANX1 PAPLN PAQR3 PARD3B PARP2 PASD1 PAWR PAX4 PBX3 PBXIP1 PCMTD1 PCMTD2 PCSK2 PCYOX1 PDCD4 PDE1C PDE4DIP PDE8A PDGFRA PDGFRB PDIA4 PDLIM7 PDZK1 PEBP1 PELI1 PER1 PER2 PER3 PERP PEX1 PEX7 PF4 PFKFB3 PFN1 PGAP1 PGAP2 PGBD4 PGLYRP2 PGM5 PGR PHC3 PHF13 PHF3 PHKB PHLDB3 PHLPP1 PIAS3 PICALM PIGA PIGF PIK3IP1 PIK3R1 PIM1 PIWIL4 PKD1 PKM PKN2 PLA2G4B PLA2G5 PLA2R1 PLAAT1 PLAG1 PLAU PLAUR PLCD3 PLCH1 PLCL1 PLD1 PLD6 PLEKHA5 PLEKHA6 PLEKHB2 PLEKHG1 PLEKHG2 PLEKHG3 PLEKHH2 PLEKHH3 PLEKHM3 PLIN2 PLK2 PLK3 PLPP3 PLPP7 PLSCR1 PLXDC2 PLXNA2 PML PMM1 PMP2 PMP22 PMPCB PNMA3 PNMA8A PNMA8B PNP PNPLA7 PNRC1 POGZ POLR1G POLR2H POLR3A POLR3C POMP POMT1 POP1 POU2F1 PPARA PPARD PPARG PPARGC1A PPBP PPFIBP2 PPIA PPIB PPIF PPM1A PPM1L PPOX PPP1CA PPP1CB PPP1CC PPP1R13B PPP1R15A PPP1R18 PPP1R1C PPP1R21 PPP1R26 PPP1R3C PPP1R3D PPP1R9A PPP2CB PPP2R3A PPP2R3B PPP2R5C PPP3CA PPP3R1 PPRC1 PRCD PRDM5 PRDM6 PRF1 PRKAA1 PRKAA2 PRKCB PRKCG PRKDC PRKG2 PRMT5 PRMT7 PRNP PROK1 PROK2 PROKR2 PROS1 PROX1 PRRT1 PRSS23 PRSS35 PRTFDC1 PSIP1 PSMA4 PSMA5 PSMC4 PSMD12 PSMD14 PSPC1 PSTK PTEN PTGDS PTGES PTP4A1 PTPA PTPN1 PTPN21 PTPN4 PTPRA PTPRB PTPRC PTPRD PTPRN2 PTPRT PURA PUS10 PXDC1 PXDNL PXN PYGB PYROXD2 QDPR QKI QPRT QSOX1 QTMAN R3HDM2 RAB12 RAB13 RAB21 RAB28 RAB30 RAB33A RAB37 RAB40B RABGAP1L RAD9A RAI1 RALGPS1 RALGPS2 RALYL RAN RANBP3 RAPGEF4 RAPGEF5 RAPGEF6 RARA RARB RARG RASA1 RASA3 RASL11A RASSF1 RASSF9 RAVER2 RBL2 RBM17 RBM24 RBM25 RBM38 RBM4 RBM43 RBM4B RBMS1 RBMX RBPMS RCAN2 RCBTB2 RCCD1 RCE1 RCOR3 RD3L REL RELB RELCH RENBP REPS1 RERE REV1 RFTN2 RGMB RGN RGS1 RGS11 RGS16 RGS3 RGS6 RGS9 RHOG RHOU RICTOR RIGI RIOK3 RIPK2 RIPK4 RLF RNASE2 RNASE4 RND3 RNF103 RNF122 RNF126 RNF138 RNF149 RNF152 RNF182 RNF187 RNF207 RNF217 RNF38 RNF4 RNF43 RNLS RNPC3 ROBO2 ROCK2 RORA RORB RORC RPRD2 RPS27A RPS6KA5 RPTOR RRAGD RREB1 RRP1 RSF1 RSPO1 RSPO2 RTTN RUFY2 RUFY3 RUNX1T1 RUSC1 RXRA S100A11 S100A4 SALL2 SAMD12 SANBR SAPCD1 SARDH SARS2 SAT1 SAT2 SAXO6 SAYSD1 SBF2 SBNO2 SC5D SCAF8 SCAPER SCML1 SCN7A SCP2 SCRN2 SDC4 SDCBP2 SDE2 SDF2L1 SDHAF3 SEC16B SEC61G SELE SELENBP1 SELP SELPLG SEMA5A SEMA6C SEMA6D SENP2 SENP6 SENP7 SEPSECS SERP2 SERPINB13 SERPINB2 SERPINB9 SERPINE1 SERTAD1 SESN1 SESN2 SESTD1 SETBP1 SETD7 SETDB2 SETX SF1 SF3A2 SF3A3 SFPQ SFSWAP SFTPC SFXN1 SGMS2 SGSH SH2B2 SH3BP5 SH3D19 SH3RF1 SH3TC2 SHC1 SHPRH SIK1 SIN3A SINHCAF SIRT1 SIRT4 SIX3 SKA2 SKAP1 SKIL SKP1 SLA SLC10A1 SLC10A2 SLC12A6 SLC15A2 SLC16A12 SLC16A6 SLC19A2 SLC1A7 SLC20A1 SLC20A2 SLC22A4 SLC23A2 SLC25A14 SLC25A19 SLC25A36 SLC25A42 SLC25A45 SLC26A11 SLC29A1 SLC29A2 SLC2A12 SLC2A3 SLC2A4RG SLC35F1 SLC40A1 SLC4A7 SLC6A4 SLC7A5 SLC9A3 SLCO4A1 SMAD4 SMAD7 SMARCAL1 SMARCD3 SMG1 SMIM10 SMIM11 SMIM14 SMIM19 SMIM8 SMO SMURF1 SMURF2 SMYD3 SNAI1 SNIP1 SNRPD1 SNRPF SNRPG SNRPN SNTA1 SNURF SNX15 SNX29 SOCS2 SOCS3 SOX14 SOX15 SOX5 SOX7 SPAG16 SPAG8 SPAG9 SPARC SPATA6 SPATA7 SPECC1 SPG7 SPHK1 SPIN2B SPPL3 SPRY2 SPSB4 SPTAN1 SPTBN1 SPTLC3 SRC SREBF1 SREBF2 SRF SRM SRPK3 SRPRB SRSF11 SRSF3 SRSF5 SSBP2 SSH3 SSPN SSX2IP ST8SIA1 STAR STARD13 STARD4 STARD7 STARD9 STAT3 STAT5A STAT5B STBD1 STC1 STK33 STK40 STMN1 STOM STX11 STX7 SUMO1 SUMO3 SUN1 SUV39H1 SUV39H2 SWT1 SYDE2 SYNDIG1 SYNGR3 SYNJ2 SYNPR SYT15 TAB2 TAB3 TACC1 TAF1D TARBP1 TASOR2 TBC1D5 TBC1D8 TBCEL TBL1X TBL1XR1 TBX5 TCEA2 TCEA3 TCERG1 TCP11L2 TDRD3 TEAD1 TEF TENM3 TENT5A TESK2 TET2 TEX10 TFB1M TFDP2 TFEB TFPI2 TGFB1 TGFB2 TGFB3 TGFBI TGIF1 TGS1 TH THBD THBS1 THBS2 THNSL1 THRA THRAP3 THRB THYN1 TIAM1 TIE1 TIMELESS TIMP2 TIPARP TK2 TLE1 TLE4 TLR2 TLR4 TLR7 TLR8 TM4SF1 TMBIM1 TMC4 TMCC1 TMED4 TMED9 TMEM108 TMEM116 TMEM129 TMEM131L TMEM132B TMEM140 TMEM143 TMEM144 TMEM17 TMEM240 TMEM25 TMEM65 TMEM67 TMEM88 TMEM8B TMEM94 TMOD2 TMX4 TNFAIP2 TNFRSF10B TNFRSF11A TNFRSF1A TNFRSF1B TNFSF12 TNKS2 TNRC6A TNRC6B TNRC6C TNS1 TOB1 TOB2 TOM1L2 TONSL TOP1 TOP2A TP53 TP53INP2 TPCN1 TPH1 TPH2 TPRG1L TPTEP2-CSNK1E TRAF4 TRAPPC2L TREM1 TRERF1 TRHDE TRIB1 TRIM28 TRIM33 TRIM45 TRIP4 TRIP6 TRPC1 TSC2 TSC22D2 TSC22D3 TSLP TSNARE1 TSPOAP1 TSPYL2 TST TTC17 TTC21B TTC28 TTC32 TTC8 TTLL3 TTLL7 TUB TUBA1B TUBA1C TUBB3 TUBD1 TUBG1 TUBG2 TUT7 TWF2 TXLNG TXN2 TXNDC16 TYK2 TYMS U2AF1 UACA UAP1 UBA52 UBA7 UBB UBC UBE2D4 UBE2E3 UBE3A UBL3 UBR2 UBR3 UBXN7 UCK1 UCK2 UCP3 UGCG UGDH UGP2 UHRF2 ULK1 ULK2 ULK4 UNC5C UNK UPB1 UPF3A UROD USB1 USF2 USHBP1 USP12 USP2 USP24 USP3 USP30 USP36 USP40 USP46 USP51 UTRN UTS2 UTS2R UVRAG VANGL2 VAPA VASP VCAM1 VEGFA VMA22 VMP1 VN1R1 VPS13A VPS13B VPS37B VPS39 WDR27 WDR36 WDR43 WDR48 WDR5 WDR59 WDR74 WDR77 WDR91 WDSUB1 WEE1 WNT5A WNT5B WNT9A XPA XRCC4 XRCC5 XRCC6 YARS1 YPEL1 YTHDC1 YY1AP1 ZBTB10 ZBTB16 ZBTB2 ZBTB21 ZBTB3 ZBTB37 ZBTB4 ZBTB44 ZBTB8A ZC2HC1A ZC3H6 ZC3H7A ZCWPW1 ZCWPW2 ZDBF2 ZDHHC18 ZER1 ZFAND2A ZFAND5 ZFHX3 ZFP14 ZFP2 ZFP36 ZFPM2 ZFR ZFYVE1 ZFYVE21 ZHX3 ZKSCAN8 ZMAT1 ZMYM2 ZMYM3 ZSCAN18 ZSCAN2 ZSWIM6 ZZZ3
